Paper: PMC7881775
Gene lists read by software from the paper's tables and supplementary files (Rummagene). Names were converted to human gene symbols, whatever the organism studied; row order is not kept.

Column: nss-13-125.nxml--Gene_Receptor_Implicated
Caption: obesity are strongly related and share a bidirectional relationship. The results are summarized in **Table 4**  Serotonin and ObesityHTR2ANSHTR2CSLC18A1HTR3BHTR2AHTR2CTPH1SLC6A14
Genes (5): SLC6A14, TPH1, SLC18A1, HTR2A, HTR2C
